Paper: PMC8799260
Gene lists read by software from the paper's tables and supplementary files (Rummagene). Names were converted to human gene symbols, whatever the organism studied; row order is not kept.

Column: tcr-09-09-5528.nxml--Transcription_factors
Caption: ****  Potential target transcription factors of the downregulated hub genesHNF4APPARGNFE2L2SMAD4EGR1STAT3TP63E2F1TCF4RUNX1FOXA2BACH1CREB1FLI1SPI1SOX2TFAP2AGATA2RAD21ZNF354CFOXC1
Genes (21): BACH1, CREB1, E2F1, EGR1, FLI1, FOXA2, FOXC1, GATA2, HNF4A, NFE2L2, PPARG, RAD21, RUNX1, SMAD4, SOX2, SPI1, STAT3, TCF4, TFAP2A, TP63, ZNF354C
